Gene lists read by software from the paper's tables and supplementary files (Rummagene). Names were converted to human gene symbols, whatever the organism studied; row order is not kept.

Genes (7): ASIC4, CMKLR1, DMBT1, DRICH1, H4C15, IL32, UTS2B
Column: IJMR-161-6-702-SF2.pdf-0-Tag

Paper: PMC12550404
